Source: Rummagene, which extracts columns of genes from supplementary tables. Genes are given as human symbols even where the study used another organism, and not in the table's order.

Genes (7): C2CD4B, KLF4, MAFB, HHEX, FOXO1, CXADR, GAPDH
Column: v1.xml--Gene

Genes (26): CCL7, YBX2, MAFB, CCL25, CXCL8, CX3CL1, TIGD4, E2F7, CXCL3, KLF4, CGNL1, TIGD3, POU3F1, TCP10L, CXCL2, MYCL, NR4A3, C2CD4B, ZNF442, FOXO1, EGR1, CCL2, CXADR, ZNF844, ZNF121, EGR2
Column: v1.xml-Table_1-Acronym

Paper: PMC12974107
